Gene lists read by software from the paper's tables and supplementary files (Rummagene). Names were converted to human gene symbols, whatever the organism studied; row order is not kept.

Genes (12): C9, C4A, PLAC8, C6, BBS9, C7, C3, SUPT20H, TBL1XR1, C12orf57, C2, C5
Column: ja508586t_si_002.pdf-2-O2
Caption: ja508586t_si_002.pdf

Paper: PMC4227726
